Paper: PMC10879302
Source: Rummagene, which extracts columns of genes from supplementary tables. Genes are given as human symbols even where the study used another organism, and not in the table's order.

Column: Table_1.docx-1-Gene
Genes (100): AATF, ABL1, ACAA2, ACKR3, ACVR1, ACVR1B, ADORA1, AEN, AGT, AGTR2, AIFM1, AKT1, ANXA6, APAF1, APPL1, AR, ARHGEF2, ARL6IP5, ARMC10, ARRB2, ASAH2, ATF3, ATF4, ATM, ATP2A1, ATP2A3, ATP5IF1, AVP, BAD, BAG3, BAG5, BAG6, BAK1, BAX, BBC3, BCAP31, BCL10, BCL2, BCL2A1, BCL2L1, BCL2L10, BCL2L11, BCL2L12, BCL2L14, BCL2L2, BCL3, BCLAF1, BDKRB2, BDNF, BECN1, BID, BIK, BIRC6, BLOC1S2, BMF, BMP4, BMP5, BMPR1B, BNIP3, BNIP3L, BOK, BRCA1, BRCA2, BRSK2, BTK, CAAP1, CASP1, CASP10, CASP12, CASP2, CASP3, CASP4, CASP5, CASP8, CASP8AP2, CASP9, CAV1, CCAR2, CCK, CD14, CD24, CD27, CD28, CD38, CD3E, CD44, CD5, CD70, CD74, CDIP1, CDKN1A, CDKN2A, CEBPB, CFLAR, CHAC1, CHCHD10, CHEK2, CIB1, CIDEB, CLU

Column: Table_1.docx-1-Gene_1
Genes (100): DDIT4, DDX3X, DDX47, DDX5, DEDD, DEDD2, DELE1, DEPTOR, DIABLO, DIDO1, DNAJA1, DNAJC10, DNM1L, DPF2, DYRK2, E2F1, E2F2, EDA2R, EIF2AK3, ELL3, ENO1, EP300, EPHA2, EPO, ERBB3, ERCC6, ERN1, ERN2, ERO1A, ERP29, EYA1, EYA2, EYA3, EYA4, FADD, FAF1, FAIM, FAIM2, FAM162A, FAS, FASLG, FASTK, FBH1, FBXW7, FEM1B, FGA, FGB, FGF10, FGFR1, FGFR3, FGG, FHIT, FIGNL1, FIS1, FNIP2, FXN, FYN, FZD9, G0S2, GABARAP, GATA1, GATA4, GCLM, GDNF, GFRAL, GGCT, GHITM, GNAI2, GNAI3, GPER1, GPX1, GRINA, GSDME, GSK3A, GSK3B, GSKIP, GSTP1, GZMB, HDAC1, HERPUD1, HGF, HIC1, HIF1A, HINT1, HIP1, HIP1R, HIPK1, HIPK2, HMGB2, HMOX1, HNRNPK, HRAS, HRK, HSPA1A, HSPA1B, HSPB1, HTRA2, HTT, HYAL2, HYOU1

Column: Table_1.docx-1-Gene_2
Genes (89): FSTL1, KDM1A, KITLG, KRT18, KRT8, LCK, LGALS12, LGALS3, LRRK2, LTBR, LY96, MADD, MAEL, MAGEA3, MAP2K5, MAP3K5, MAPK7, MAPK8, MAPK8IP1, MAPK8IP2, MAPK9, MARCHF7, MAZ, MCL1, MDM2, MELK, MFF, MIF, MKNK2, MLH1, MLLT11, MMP9, MNT, MOAP1, MPV17L, MSH2, MSH6, MSX1, MUC1, MUL1, MYBBP1A, NACC2, NANOS3, NBN, NCK1, NCK2, NDUFA13, NDUFS3, NFATC4, NFE2L2, NGF, NGFR, NKX3-1, NLE1, NME5, NMT1, NOC2L, NOG, NOL3, NONO, NOS3, NOX1, NR4A2, NUPR1, OPA1, P2RX4, P2RX7, P4HB, PAK2, PAK5, PARK7, PARP1, PARP2, PAWR, PCGF2, PDCD10, PDCD5, PDCD6, PDIA3, PDK1, PDK2, PDPK1, PDX1, PEA15, PELI3, PERP, PF4, PHIP, PHLDA3

Column: Table_1.docx-1-Gene_3
Genes (99): NHERF1, PTGIS, PTH, PTPMT1, PTPN1, PTPN2, PTPRC, PTTG1IP, PYCARD, QARS1, RACK1, RAF1, RB1, RB1CC1, RBCK1, RELA, RET, RFFL, RHOT1, RHOT2, RIPK1, RIPK3, RNF183, RNF186, RNF34, RNF41, RPL11, RPL26, RPS27L, RPS3, RPS6KB1, RPS7, RRP8, RTKN2, RTL10, S100A8, S100A9, SCG2, SCN2A, SCRT2, SELENOK, SELENOS, SENP1, SEPTIN4, SERINC3, SERPINE1, SFN, SFPQ, SFRP1, SFRP2, SGMS1, SGPL1, SGPP1, SH3RF1, SHH, SHISA5, SIAH1, SIAH2, SIRT1, SIVA1, SKIL, SLC25A5, SLC35F6, SMAD3, SNAI1, SNAI2, SNW1, SOD1, SOD2, SORT1, SP100, SRC, SRPX, SST, SSTR3, STK11, STK24, STK25, STK3, STK4, STRADB, STX4, STYXL1, SYVN1, TAF9, TAF9B, TCF7L2, TERT, TFDP1, TFDP2, TFPT, TGFB1, TGFB2, TGFBR1, THBS1, TICAM1, TICAM2, TIMM50, TIMP3

Column: Table_1.docx-1-Gene_4
Genes (100): ICAM1, IFI16, IFI27, IFI27L1, IFI27L2, IFI6, IFNB1, IFNG, IGF1, IKBKE, IL12A, IL19, IL1A, IL1B, IL2, IL20RA, IL33, IL4, IL6R, IL7, INCA1, ING2, ING5, INHBA, INHBB, INS, ITGA6, ITGAM, TLR3, TLR4, TM2D1, TMBIM1, TMBIM6, TMC8, TMEM102, TMEM109, TMEM117, TMEM14A, TMEM161A, TNF, TNFAIP3, TNFRSF10A, TNFRSF10B, TNFRSF10C, TNFRSF12A, TNFRSF1A, TNFRSF1B, TNFRSF25, TNFSF10, TNFSF12, TOPORS, TP53, TP53BP2, TP63, TP73, TPD52L1, TPT1, TRADD, TRAF1, TRAF2, TRAF7, TRAP1, TRIAP1, TRIB3, TRIM32, TRIM39, TXNDC12, TYROBP, UACA, UBB, UBE2K, UBE4B, UBQLN1, UMOD, UNC5B, URI1, USP28, USP47, VDAC2, VNN1, WDR35, WNT4, WWOX, XBP1, YAP1, YBX3, YWHAB, YWHAE, YWHAG, YWHAH, YWHAQ, YWHAZ, ZC3HC1, ZDHHC3, ZMYND11, ZNF205, ZNF385A, ZNF385B, ZNF622, ZSWIM2

Column: Table_1.docx-1-Gene_5
Genes (80): COA8, COL2A1, CRADD, CREB3, CREB3L1, CRH, CRIP1, CSF2, CSNK2A1, CSNK2A2, CTH, CTNNA1, CTSC, CTTN, CUL1, CUL2, CUL3, CUL4A, CUL5, CX3CL1, CX3CR1, CXCL12, CYLD, CYP1B1, DAB2IP, DAP, DAP3, DAPK1, DAPK2, DAPK3, DAPL1, DAXX, DBH, DCC, DDIAS, DDIT3, ITGAV, ITM2C, ITPR1, ITPRIP, IVNS1ABP, JAK2, JMY, JUN, PIAS4, PIDD1, PIH1D1, PIK3R1, PINK1, PLAGL2, PLAUR, PLEKHF1, PLSCR3, PMAIP1, PML, POLB, POU4F1, POU4F2, PPARD, PPIA, PPIF, PPM1F, PPP1CA, PPP1R13B, PPP1R15A, PPP2R1B, PPP3CC, PPP3R1, PRDX2, PRELID1, PRKCA, PRKCD, PRKDC, PRKN, PRKRA, PRODH, PSEN1, PSMD10, PSME3, PTEN

Column: Table_1.docx-6-ID
Genes (20): AHR, CEBPB, E2F1, HMGA1, HSF1, IRF8, JUN, JUNB, KLF4, MYC, NFIL3, NFKB1, NFKBIA, REL, RELA, SIRT1, SPI1, STAT1, SUGP1, YY1

Column: Table_1.docx-7-Target
Genes (5): CD38, FAIM2, IL1B, PAWR, S100A8
